Source: Rummagene, which extracts columns of genes from supplementary tables. Genes are given as human symbols even where the study used another organism, and not in the table's order.

Genes (28): ADGRE2, AXIN2, CD4, CD53, CD55, CLDN5, CLEC14A, CORO1A, ECM2, ECSCR, ELF3, EPCAM, ERBB4, FXYD3, HEY1, MIF, MUC5AC, MUC5B, NFATC4, OLFML1, PTPRC, RELB, RUNX1, SCGB3A1, SLIT2, SLIT3, SOX17, SPDEF
Column: mmc1.xlsx-gene_symbols-Abbreviation; mmc1.xlsx-gene_symbols-HGNC_ID

Paper: PMC11929080
